Source: Rummagene, which extracts columns of genes from supplementary tables. Genes are given as human symbols even where the study used another organism, and not in the table's order.

Genes (15): ADORA3, BARX2, CLDN10, DNAH5, EOMES, FOSL2, FOXN3, LRRFIP2, LRRK2, OCA2, PARP1, PCDH15, PLEKHG7, RAG2, SCN5A
Column: v1.xml-Table_2-Related_Gene

Paper: PMC5565164
